Gene lists read by software from the paper's tables and supplementary files (Rummagene). Names were converted to human gene symbols, whatever the organism studied; row order is not kept.

Genes (28): PRSS2, MOXD1, METTL27, UGT2A1, SULT1C3, DHRS11, SLC7A6, HYKK, CLEC17A, SLC28A3, VMO1, SMPD1, PI15, AGMAT, GBA1, AMY2A, CTRC, HEXB, FIBCD1, SI, MEP1B, MYO1E, CHST11, ARSA, ABCC4, TMPRSS6, TMPRSS11D, CPVL
Column: 12864_2026_13087_MOESM1_ESM.xlsx-Table_S5-Unnamed_2

Paper: PMC13520260
